Paper: PMC8427434
Source: Rummagene, which extracts columns of genes from supplementary tables. Genes are given as human symbols even where the study used another organism, and not in the table's order.

Column: Table_1.xlsx-Recurrently_mutated_in_CLL-Gene_name
Caption: based on landmark WGS and WES studies (4, 12), for the full panel see **Supplementary Table 1**  Overview of CLL driver genes and KEGG pathways used to analyze the WGS data  Click here for additional data file
Genes (57): ACOXL, APAF1, ASXL1, ATM, BAZ2A, BCL2, BCL2L11, BIRC3, BMF, BRAF, BRCC3, CARD11, CASP10, CASP8, CCNH, CHD2, CHEK2, DDX3X, DYRK1A, EGR2, ELF4, EWSR1, FAM50A, FARP2, FBXW7, FUBP1, GNB1, H1-4, H1-5, IGLL5, IKZF3, IL16, IRF4, KLHL6, KRAS, LEF1, LPP, MAP2K1, MED12, MGA, MYD88, NFKB2, NFKBIE, NOTCH1, NRAS, NXF1, PIM1, POT1, PTPN11, RPS15, SAMHD1, SF3B1, TRAF2, TRAF3, XPO1, XPO4, ZMYM3

Column: Table_1.xlsx-Spliceosome-SYMBOL
Genes (135): ACIN1, ALYREF, AQR, BCAS2, BUD31, CCDC12, CDC40, CDC5L, CHERP, CRNKL1, CTNNBL1, CWC15, DDX23, DDX39B, DDX42, DDX46, DDX5, DHX15, DHX16, DHX38, DHX8, EFTUD2, EIF4A3, FUS, HNRNPA1, HNRNPA1L2, HNRNPA3, HNRNPC, HNRNPK, HNRNPM, HNRNPU, HSPA1A, HSPA1B, HSPA1L, HSPA2, HSPA6, HSPA8, ISY1, ISY1-RAB43, LOC102724594, LSM2, LSM3, LSM4, LSM5, LSM6, LSM7, LSM8, MAGOH, MAGOHB, NCBP1, NCBP2, NCBP2L, PCBP1, PHF5A, PLRG1, PPIE, PPIH, PPIL1, PQBP1, PRPF18, PRPF19, PRPF3, PRPF31, PRPF38A, PRPF38B, PRPF4, PRPF40A, PRPF40B, PRPF6, PRPF8, PUF60, RBM17, RBM22, RBM25, RBM8A, RBMX, RBMXL1, RBMXL2, RBMXL3, RP9, SART1, SF3A1, SF3A2, SF3A3, SF3B1, SF3B2, SF3B3, SF3B4, SF3B5, SF3B6, SLU7, SMNDC1, SNRNP200, SNRNP27, SNRNP40, SNRNP70, SNRPA, SNRPA1, SNRPB, SNRPB2, SNRPC, SNRPD1, SNRPD2, SNRPD3, SNRPE, SNRPF, SNRPG, SNU13, SNW1, SRSF1, SRSF10, SRSF2, SRSF3, SRSF4, SRSF5, SRSF6, SRSF7, SRSF8, SRSF9, SYF2, TCERG1, THOC1, THOC2, THOC3, TRA2A, TRA2B, TXNL4A, U2AF1, U2AF1L4, U2AF2, U2SURP, USP39, WBP11, XAB2, ZMAT2

Column: Table_1.xlsx-Cell_cycle-SYMBOL
Genes (124): ABL1, ANAPC1, ANAPC10, ANAPC11, ANAPC13, ANAPC2, ANAPC4, ANAPC5, ANAPC7, ATM, ATR, BUB1, BUB1B, BUB3, CCNA1, CCNA2, CCNB1, CCNB2, CCNB3, CCND1, CCND2, CCND3, CCNE1, CCNE2, CCNH, CDC14A, CDC14B, CDC16, CDC20, CDC23, CDC25A, CDC25B, CDC25C, CDC26, CDC27, CDC45, CDC6, CDC7, CDK1, CDK2, CDK4, CDK6, CDK7, CDKN1A, CDKN1B, CDKN1C, CDKN2A, CDKN2B, CDKN2C, CDKN2D, CHEK1, CHEK2, CREBBP, CUL1, DBF4, E2F1, E2F2, E2F3, E2F4, E2F5, EP300, ESPL1, FZR1, GADD45A, GADD45B, GADD45G, GSK3B, HDAC1, HDAC2, MAD1L1, MAD2L1, MAD2L2, MCM2, MCM3, MCM4, MCM5, MCM6, MCM7, MDM2, MYC, ORC1, ORC2, ORC3, ORC4, ORC5, ORC6, PCNA, PKMYT1, PLK1, PRKDC, PTTG1, PTTG2, RAD21, RB1, RBL1, RBL2, RBX1, SFN, SKP1, SKP2, SMAD2, SMAD3, SMAD4, SMC1A, SMC1B, SMC3, STAG1, STAG2, TFDP1, TFDP2, TGFB1, TGFB2, TGFB3, TP53, TTK, WEE1, WEE2, YWHAB, YWHAE, YWHAG, YWHAH, YWHAQ, YWHAZ, ZBTB17

Column: Table_1.xlsx-p53-SYMBOL
Genes (73): ADGRB1, AIFM2, APAF1, ATM, ATR, BAX, BBC3, BCL2, BCL2L1, BID, CASP3, CASP8, CASP9, CCNB1, CCNB2, CCND1, CCND2, CCND3, CCNE1, CCNE2, CCNG1, CCNG2, CD82, CDK1, CDK2, CDK4, CDK6, CDKN1A, CDKN2A, CHEK1, CHEK2, COP1, CYCS, DDB2, EI24, FAS, GADD45A, GADD45B, GADD45G, GORAB, GTSE1, IGF1, IGFBP3, MDM2, MDM4, PERP, PIDD1, PMAIP1, PPM1D, PTEN, RCHY1, RPRM, RRM2, RRM2B, SERPINB5, SERPINE1, SESN1, SESN2, SESN3, SFN, SHISA5, SIAH1, SIVA1, STEAP3, THBS1, TNFRSF10A, TNFRSF10B, TP53, TP53AIP1, TP53I3, TP73, TSC2, ZMAT3

Column: Table_1.xlsx-BcR-SYMBOL
Genes (82): AKT1, AKT2, AKT3, BCL10, BLNK, BTK, CARD11, CD19, CD22, CD72, CD79A, CD79B, CD81, CHUK, CR2, DAPP1, FCGR2B, FOS, GRB2, GSK3B, HRAS, IFITM1, IKBKB, IKBKG, INPP5D, INPPL1, JUN, KRAS, LILRA1, LILRA2, LILRA3, LILRA4, LILRA5, LILRA6, LILRB1, LILRB2, LILRB3, LILRB4, LILRB5, LOC102723407, LOC102725035, LYN, MALT1, MAP2K1, MAP2K2, MAPK1, MAPK3, NFATC1, NFATC2, NFATC3, NFKB1, NFKBIA, NFKBIB, NFKBIE, NRAS, PIK3AP1, PIK3CA, PIK3CB, PIK3CD, PIK3R1, PIK3R2, PIK3R3, PLCG2, PPP3CA, PPP3CB, PPP3CC, PPP3R1, PPP3R2, PRKCB, PTPN6, RAC1, RAC2, RAC3, RAF1, RASGRP3, RELA, SOS1, SOS2, SYK, VAV1, VAV2, VAV3

Column: Table_1.xlsx-Base_Excision-SYMBOL
Genes (33): APEX1, APEX2, FEN1, HMGB1, LIG1, LIG3, MBD4, MPG, MUTYH, NEIL1, NEIL2, NEIL3, NTHL1, OGG1, PARP1, PARP2, PARP3, PARP4, PCNA, POLB, POLD1, POLD2, POLD3, POLD4, POLE, POLE2, POLE3, POLE4, POLL, SMUG1, TDG, UNG, XRCC1

Column: Table_1.xlsx-Nucleotide_Excision-SYMBOL
Genes (47): BIVM-ERCC5, CCNH, CDK7, CETN2, CUL4A, CUL4B, DDB1, DDB2, ERCC1, ERCC2, ERCC3, ERCC4, ERCC5, ERCC6, ERCC8, GTF2H1, GTF2H2, GTF2H2C, GTF2H2C_2, GTF2H3, GTF2H4, GTF2H5, LIG1, MNAT1, PCNA, POLD1, POLD2, POLD3, POLD4, POLE, POLE2, POLE3, POLE4, RAD23A, RAD23B, RBX1, RFC1, RFC2, RFC3, RFC4, RFC5, RPA1, RPA2, RPA3, RPA4, XPA, XPC

Column: Table_1.xlsx-Mismatch-SYMBOL
Genes (216): ABCC4, ACOX1, ACOX3, ADCY1, ADCY10, ADCY2, ADCY3, ADCY4, ADCY5, ADCY6, ADCY7, ADCY8, ADCY9, ADCYAP1, ADCYAP1R1, ADORA1, ADORA2A, ADRB1, ADRB2, AFDN, AKT1, AKT2, AKT3, AMH, ARAP3, ATP1A1, ATP1A2, ATP1A3, ATP1A4, ATP1B1, ATP1B2, ATP1B3, ATP1B4, ATP2A1, ATP2A2, ATP2A3, ATP2B1, ATP2B2, ATP2B3, ATP2B4, BAD, BDNF, BRAF, CACNA1C, CACNA1D, CACNA1F, CACNA1S, CALM1, CALM2, CALM3, CALML3, CALML4, CALML5, CALML6, CAMK2A, CAMK2B, CAMK2D, CAMK2G, CAMK4, CFTR, CGA, CHRM1, CHRM2, CNGA1, CNGA2, CNGA3, CNGA4, CNGB1, CNGB3, CREB1, CREB3, CREB3L1, CREB3L2, CREB3L3, CREB3L4, CREB5, CREBBP, DRD1, DRD2, DRD5, EDN1, EDN2, EDN3, EDNRA, EP300, F2R, FFAR2, FOS, FSHB, FSHR, FXYD1, FXYD2, GABBR1, GABBR2, GCG, GHRL, GHSR, GIP, GIPR, GLI1, GLI3, GLP1R, GNAI1, GNAI2, GNAI3, GNAS, GPR119, GRIA1, GRIA2, GRIA3, GRIA4, GRIN1, GRIN2A, GRIN2B, GRIN2C, GRIN2D, GRIN3A, GRIN3B, HCAR1, HCAR2, HCAR3, HCN2, HCN4, HHIP, HTR1A, HTR1B, HTR1D, HTR1E, HTR1F, HTR4, HTR6, JUN, LHB, LHCGR, LIPE, MAP2K1, MAP2K2, MAPK1, MAPK10, MAPK3, MAPK8, MAPK9, MC2R, MYL9, NFATC1, NFKB1, NFKBIA, NPPA, NPR1, NPY, NPY1R, ORAI1, OXT, OXTR, PAK1, PDE10A, PDE3A, PDE3B, PDE4A, PDE4B, PDE4C, PDE4D, PIK3CA, PIK3CB, PIK3CD, PIK3R1, PIK3R2, PIK3R3, PLCE1, PLD1, PLD2, PLN, POMC, PPARA, PPP1CA, PPP1CB, PPP1CC, PPP1R12A, PPP1R1B, PRKACA, PRKACB, PRKACG, PTCH1, PTGER2, PTGER3, RAC1, RAC2, RAC3, RAF1, RAP1A, RAP1B, RAPGEF3, RAPGEF4, RELA, RHOA, ROCK1, ROCK2, RRAS, RRAS2, RYR2, SLC9A1, SOX9, SST, SSTR1, SSTR2, SSTR5, SUCNR1, TIAM1, TNNI3, TSHB, TSHR, VAV1, VAV2, VAV3, VIP, VIPR2

Column: Table_1.xlsx-Replication-SYMBOL
Genes (36): DNA2, FEN1, LIG1, MCM2, MCM3, MCM4, MCM5, MCM6, MCM7, PCNA, POLA1, POLA2, POLD1, POLD2, POLD3, POLD4, POLE, POLE2, POLE3, POLE4, PRIM1, PRIM2, RFC1, RFC2, RFC3, RFC4, RFC5, RNASEH1, RNASEH2A, RNASEH2B, RNASEH2C, RPA1, RPA2, RPA3, RPA4, SSBP1

Column: Table_5.xlsx-Blad1-Gene_SYMBOL
Caption: up with KEGG pathway analysis to screen for novel CLL-related genes (Figure 2 and **Supplementary Table 5**)  Overview of somatic mutations and germline variants that likely contribute to CLL pathogenesis  Click here for additional data file
Genes (20): ATM, BAX, BAZ2A, BRAF, CD19, CHEK2, DYRK1A, ERCC6, FBXW7, IGLL5, KRAS, LYN, MED12, MYD88, NFKBIA, NOTCH1, PIK3R3, PRKCB, SF3B1, SF3B2
